Paper: PMC10587936
Source: Rummagene, which extracts columns of genes from supplementary tables. Genes are given as human symbols even where the study used another organism, and not in the table's order.

Column: CAM4-12-19758-s001.docx-0-Gene_name; CAM4-12-19758-s001.docx-0-Gene_id
Caption: KLK7, SPRR2A, FGF3, KRTAP13‐2, and ZP4 is presented in a heatmap (Figure 3B; Table **S1**)  Table S1  Click here for additional data file
Genes (18): ADGRA1 BRINP2 CLEC2A CRTAC1 CTSE FGF3 KLK5 KLK6 KLK7 KRTAP13-2 NNAT OR1N2 PRSS56 SCRT2 SPANXB1 SPRR2A SSTR5 ZP4
